Paper: PMC4038390
Source: Rummagene, which extracts columns of genes from supplementary tables. Genes are given as human symbols even where the study used another organism, and not in the table's order.

Column: oncsis20145x3.doc-1-Gene
Caption: Click here for additional data file
Genes (37): BRIX1, CD9, COMMD3, CRABP2, CRIPTO, DNMT3B, FGF4, FGF5, FOXD3, GABRB3, GAL, GATA6, GBX2, GDF3, GRB7, IFITM1, IFITM2, IL6ST, KIT, LEFTY1, LEFTY2, LIFR, LIN28A, NODAL, NOG, NR5A2, NR6A1, PODXL, PTEN, REST, SEMA3A, SFRP2, SOX2, TERT, TFCP2L1, UTF1, ZFP42

Column: oncsis20145x3.doc-3-Detector
Caption: Click here for additional data file
Genes (7): COL1A1, FN1, FOXA2, GAL, IFITM1, SFRP2, SST
